Paper: PMC9161282
Gene lists read by software from the paper's tables and supplementary files (Rummagene). Names were converted to human gene symbols, whatever the organism studied; row order is not kept.

Column: Table_2.xlsx-Supplementary_Table_3-Supplementary_Table_3_519_XenoReg_genes
Caption: for their integrity and morphogenesis. For a full list of these genes refer to **Supplementary Table 3**  Click here for additional data file
Genes (519): ABCA2, ABCA8, ABCB1, ABCC1, ABCC3, ABCC5, ABCG2, ACHE, ACKR2, ACTN1, ADA, ADAM12, ADAMTS18, ADCY10, ADH1A, ADH1B, ADH1C, ADH4, ADH5, ADH6, ADORA2A, ADRB2, ADSL, AFDN, AHR, AKR1A1, AKR1B1, AKR1B10, AKR1B15, AKR1C1, AKR1C2, AKR1C3, AKR1C4, AKR1D1, AKR7A2, AKR7A3, ALAD, ALDH18A1, ALDH1A1, ALDH1A2, ALDH1A3, ALDH1B1, ALDH1L1, ALDH2, ALDH3A1, ALDH3A2, ALDH3B1, ALDH3B2, ALDH4A1, ALDH5A1, ALDH6A1, ALDH7A1, ALDH8A1, ALDH9A1, ALOX12, ALOX12B, ALOX15, ALOX15B, ALOX5, ALOXE3, ALPP, ANKRD11, ANKRD33, AOC1, AOC2, AOC3, AOX1, APC, AQP4, AQP9, AR, ARSA, ARSB, ARSD, ARSF, ARSG, ARSH, ARSI, ARSJ, ARSK, ARSL, ASMT, ATP1A1, ATP1A2, ATP1A3, ATP1A4, ATP1B1, ATP1B2, ATP1B3, ATP1B4, B3GAT1, B3GAT2, B3GAT3, BCHE, BDNF, CALB1, CALHM4, CBR1, CBR3, CBS, CCDC39, CCDC40, CDH5, CES1, CES2, CES3, CFTR, CGA, CGB1, CGB2, CGB3, CGB5, CGB7, CGB8, CGN, CGNL1, CHAT, CHST1, CHST10, CHST11, CHST12, CHST13, CHST14, CHST2, CHST3, CHST4, CHST5, CHST6, CHST7, CHST8, CHST9, CLDN1, CLDN12, CLDN3, CLDN5, CNP, COMT, CP, CRH, CRYZ, CSH1, CSH2, CTH, CYP11A1, CYP11B1, CYP11B2, CYP17A1, CYP19A1, CYP1A1, CYP1A2, CYP1B1, CYP20A1, CYP21A2, CYP24A1, CYP26A1, CYP26B1, CYP26C1, CYP27A1, CYP27B1, CYP27C1, CYP2A13, CYP2A6, CYP2A7, CYP2B6, CYP2C18, CYP2C19, CYP2C8, CYP2C9, CYP2D6, CYP2E1, CYP2F1, CYP2J2, CYP2R1, CYP2S1, CYP2U1, CYP2W1, CYP39A1, CYP3A4, CYP3A43, CYP3A5, CYP3A7, CYP46A1, CYP4A11, CYP4A22, CYP4B1, CYP4F11, CYP4F12, CYP4F2, CYP4F22, CYP4F3, CYP4F8, CYP4V2, CYP4X1, CYP4Z1, CYP51A1, CYP7A1, CYP7B1, CYP8B1, DCXR, DHFR, DHRS1, DHRS2, DHRS3, DHRS4, DNAAF1, DNAAF11, DNAAF2, DNAAF4, DNAAF5, DNAH11, DNAH5, DNAH7, DNAI1, DNAI2, DNMT1, DNMT3B, DRD1, DRD4, EBI3, EGFL6, EIF4E, EPHX1, EPHX2, EPHX3, EPHX4, EPYC, ERVFRD-1, ERVV-1, ERVV-2, ERVW-1, F11R, FBN2, FCGR2B, FLT1, FMO1, FMO2, FMO3, FMO4, FMO5, FOLR1, FOLR2, FOXI3, FOXO4, FOXP2, GABBR1, GABBR2, GABRA1, GABRA5, GABRB3, GABRG2, GABRG3, GAL3ST1, GAL3ST2, GAL3ST3, GAL3ST4, GALNS, GCM1, GFAP, GH1, GH2, GNGT1, GNMT, GNS, GPR32, GPX1, GPX2, GPX3, GPX4, GPX5, GPX6, GPX7, GSTA1, GSTA2, GSTA3, GSTA4, GSTA5, GSTK1, GSTM1, GSTM2, GSTM3, GSTM4, GSTM5, GSTO1, GSTO2, GSTP1, GSTT1, GSTT2, GSTT2B, GSTZ1, GUSB, HBG1, HBG2, HGF, HNMT, HSD11B1, HSD11B2, HSD17B1, HSD3B1, HTR2A, HTRA4, IDS, IFT74, IFT81, IGF2, IL33R, INMT, INSL4, INSR, ISM2, IYD, JAG1, JAG2, JAM2, JAM3, JUP, KIF17, KIFC1, KISS1, KRTAP26-1, LGALS13, LGALS14, LGALS16, LIN28B, LOX, LOXL1, LOXL2, LOXL3, LOXL4, LRP1, LTA4H, MAGEA8, MAOA, MAOB, MAPK8IP2, MECP2, MEST, MET, MFSD2A, MGST1, MGST2, MGST3, MIF, MPDZ, MT1A, MT1B, MTF1, MTF2, MTHFR, MTNR1A, MTR, MTRR, MTTP, NAT1, NAT2, NFKB1, NNMT, NOS1, NOS1AP, NOS2, NOS3, NOTCH1, NOTCH2, NOTCH3, NOTCH4, NOTUM, NQO1, NQO2, NTRK2, OCLN, ODAD1, ODAD2, ODAD3, PAGE4, PAOX, PAPPA, PAPPA2, PARD3, PARD6A, PARD6B, PARD6G, PECAM1, PHLDA2, PLAC1, PNMT, POMT1, POMT2, PON1, PON2, PON3, PRG2, PRKCE, PRKCZ, PROK1, PSG1, PSG11, PSG2, PSG3, PSG4, PSG5, PSG6, PSG7, PSG8, PSG9, PTGES, PTGES2, PTGES3, PTGIS, PTGR1, PTGR2, PTGS1, PTGS2, QDPR, RAB13, RAB3B, RSPH4A, RSPH9, SCNN1A, SCNN1B, SCNN1D, SCNN1G, SERPINE2, SGF29, SGSH, SHANK2, SIGLEC6, SLC12A7, SLC13A4, SLC16A1, SLC16A2, SLC19A1, SLC1A1, SLC1A2, SLC1A3, SLC1A4, SLC22A5, SLC25A12, SLC25A20, SLC25A24, SLC25A25, SLC27A1, SLC29A1, SLC2A1, SLC2A14, SLC2A3, SLC31A1, SLC35D2, SLC38A5, SLC39A8, SLC3A2, SLC6A12, SLC6A4, SLC6A8, SLC7A1, SLC7A5, SLCO1C1, SLCO2A1, SMOX, STS, SULF1, SULF2, SULT1A1, SULT1A2, SULT1A3, SULT1A4, SULT1B1, SULT1C2, SULT1C3, SULT1C4, SULT1E1, SULT2A1, SULT2B1, SULT4A1, SUOX, SYN1, SYP, TAC3, TBXAS1, TF, TFPI2, TFRC, TJP1, TJP2, TJP3, TP53I3, TPMT, TPST1, TPST2, TRIM64B, TXNRD1, TXNRD2, TXNRD3, TYMS, UGT1A1, UGT1A10, UGT1A3, UGT1A4, UGT1A5, UGT1A6, UGT1A7, UGT1A8, UGT1A9, UGT2A1, UGT2A2, UGT2A3, UGT2B10, UGT2B11, UGT2B15, UGT2B17, UGT2B28, UGT2B4, UGT2B7, VCL, VEGFA, VGLL1, VWF, WNT3A, XAGE2, XAGE3, XDH

Column: Table_2.xlsx-Supplementary_Table_4-Supplementary_Table_4_Numbers_of_loss-of-function_and_missense_SNVs_found_by_gene_in_the_2_674_ASC_ASD-subjects
Caption: for their integrity and morphogenesis. For a full list of these genes refer to **Supplementary Table 3**  Click here for additional data file
Genes (248): ABCA2, ABCA8, ABCB1, ABCC3, ABCG2, ACHE, ADA, ADAMTS18, ADH1A, ADH1B, ADH4, ADH5, ADH6, ADRB2, ADSL, AFDN, AHR, AKR1A1, AKR1B10, AKR1C2, AKR1C3, AKR1C4, AKR7A2, AKR7A3, ALAD, ALDH1A1, ALDH1A3, ALDH1L1, ALDH2, ALDH3A1, ALDH3B1, ALDH3B2, ALDH4A1, ALDH5A1, ALDH6A1, ALOX12, ALOX12B, ALOX15, ALOX15B, ALOXE3, ALPP, ANKRD11, AOC1, AOC2, AOX1, APC, AQP4, AQP9, ARSB, ARSG, ARSI, ARSK, ATP1A3, ATP1A4, ATP1B2, B3GAT2, BCHE, CBR1, CBR3, CBS, CCDC39, CCDC40, CES2, CFTR, CGB1, CGN, CGNL1, CHAT, CHST10, CHST11, CHST12, CHST13, CHST3, CHST4, CHST5, CHST6, CHST8, COMT, CP, CRYZ, CYP11A1, CYP19A1, CYP1A1, CYP1A2, CYP24A1, CYP26B1, CYP27A1, CYP27B1, CYP27C1, CYP2A13, CYP2A7, CYP2B6, CYP2C19, CYP2C8, CYP2C9, CYP2D6, CYP2F1, CYP2J2, CYP2R1, CYP2S1, CYP2U1, CYP39A1, CYP3A43, CYP3A5, CYP3A7, CYP4A11, CYP4A22, CYP4B1, CYP4F12, CYP4F2, CYP4F22, CYP4X1, DHRS1, DHRS2, DNAAF1, DNAAF2, DNAH11, DNAH5, DNAH7, DNAI1, DNAI2, DNMT1, DRD4, EBI3, EPHX1, EPHX2, FBN2, FLT1, FMO1, FMO2, FMO3, FMO4, FOLR2, FOXP2, GAL3ST1, GAL3ST3, GALNS, GFAP, GH2, GNGT1, GPR32, GPX5, GPX6, GSTA2, GSTA3, GSTM5, GSTO1, GSTP1, HGF, HSD17B1, HSD3B1, HTRA4, IFT74, IL33R, INSR, JAG1, JAM3, KIF17, LGALS13, LGALS14, LGALS16, LOXL1, LOXL2, LOXL4, LRP1, MET, MPDZ, MTHFR, MTR, MTTP, NAT2, NOS1, NOS2, NOS3, NOTCH1, NOTCH2, NOTCH3, NOTCH4, NOTUM, NQO1, NQO2, ODAD1, ODAD2, PAOX, PAPPA2, PARD3, PARD6B, POMT1, POMT2, PON2, PON3, PRG2, PRKCZ, PROK1, PSG1, PSG3, PSG4, PSG6, PSG7, PSG9, PTGES2, PTGIS, PTGR1, PTGS1, RSPH4A, SCNN1A, SCNN1B, SCNN1G, SLC12A7, SLC13A4, SLC19A1, SLC1A1, SLC1A4, SLC22A5, SLC25A20, SLC25A25, SLC2A14, SLC2A3, SLC3A2, SLC6A4, SLCO1C1, SLCO2A1, SULF1, SULF2, SULT1B1, SULT1C2, SULT1C3, TAC3, TFRC, TJP1, TJP2, TJP3, TP53I3, TPMT, TPST1, TPST2, TXNRD1, TXNRD2, UGT1A6, UGT2A1, UGT2A3, UGT2B10, UGT2B11, UGT2B15, UGT2B4, UGT2B7, VCL, VWF

Column: Table_2.xlsx-Supplementary_Table_5-Supplementary_Table_5_Summary_statistics_observed_for_the_XenoReg_genes_targeted_by_CNVs_in_both_AGP_and_or_SSC_and_DGV_datasets
Caption: for their integrity and morphogenesis. For a full list of these genes refer to **Supplementary Table 3**  Click here for additional data file
Genes (175): ABCA2, ABCA8, ABCB1, ABCC1, ADAMTS18, ADORA2A, AHR, AKR1B10, AKR1B15, AKR1C1, AKR1C2, AKR1C4, ALDH18A1, ALDH1A2, ALDH1A3, ALDH2, ALDH3A1, ALDH3B1, ALDH3B2, ALDH5A1, ALDH7A1, ALDH8A1, ALOX12, ALOX5, ALOXE3, ALPP, ANKRD11, ANKRD33, ARSA, ARSD, ARSJ, ATP1B4, B3GAT1, B3GAT2, BCHE, CBR3, CBS, CES1, CES2, CFTR, CGNL1, CHAT, CHST10, CHST11, CHST5, CHST6, CHST8, CHST9, CLDN5, COMT, CRYZ, CSH1, CSH2, CYP11B1, CYP21A2, CYP24A1, CYP27B1, CYP2B6, CYP2C18, CYP2C19, CYP2U1, CYP2W1, CYP46A1, CYP4F12, CYP4F3, CYP4V2, CYP4X1, CYP7B1, DCXR, DHRS3, DHRS4, DNAAF4, DNAH5, DNAI2, DRD4, EPHX4, FBN2, FCGR2B, FMO5, GABRA5, GABRB3, GABRG3, GAL3ST2, GALNS, GH1, GH2, GPR32, GPX5, GPX6, GSTA1, GSTA2, GSTM1, GSTM5, GSTO1, GSTO2, GSTP1, GSTT1, GSTT2, GSTT2B, HBG1, HBG2, HSD3B1, IDS, IFT74, IGF2, INSL4, IYD, JAG2, JAM3, KIF17, KISS1, LRP1, MAGEA8, MAPK8IP2, MIF, MTNR1A, NAT1, NOS1AP, NOS3, NOTCH1, NOTCH3, NOTCH4, NQO2, NTRK2, OCLN, PAOX, PARD3, PARD6G, PHLDA2, PRKCE, PRKCZ, PSG3, PSG8, PSG9, PTGES2, PTGS2, SCNN1D, SGSH, SHANK2, SLC12A7, SLC19A1, SLC1A1, SLC25A25, SLC7A1, SLC7A5, SLCO1C1, SULF1, SULF2, SULT1A2, SULT1A3, SULT1A4, SULT1B1, SULT1C2, SULT1C3, SULT1C4, SULT2A1, TAC3, TFRC, TJP1, TJP2, TXNRD2, TXNRD3, UGT1A10, UGT1A3, UGT1A4, UGT1A5, UGT1A6, UGT1A7, UGT1A8, UGT1A9, UGT2A1, UGT2A2, UGT2B10, UGT2B11, UGT2B4

Column: Table_2.xlsx-Supplementary_Table_7-Supplementary_Table_7_Information_regarding_the_77_XenoReg_genes_with_high_evidence_for_a_role_in_gene-environment_interactions_in_ASD
Caption: for their integrity and morphogenesis. For a full list of these genes refer to **Supplementary Table 3**  Click here for additional data file
Genes (77): ABCB1, ABCG2, ADSL, AFDN, AKR7A3, ALDH1L1, ALDH3A2, AOC2, AOX1, ARSF, ARSG, ARSH, ARSL, CBS, CES3, CFTR, CGN, CHST12, CHST14, CHST4, CHST5, CLDN3, CSH1, CYP11B2, CYP1A2, CYP21A2, CYP2A13, CYP2D6, CYP2R1, CYP4A11, CYP4F12, CYP4F2, CYP4F22, CYP4F8, CYP4X1, CYP7A1, DNAH11, DNAH5, DNAH7, DNMT3B, FMO3, GPX2, GSTM1, GSTT2, GUSB, HSD17B1, IL33R, JAM2, KIF17, KIFC1, LOXL4, MAGEA8, NOS2, NOTCH1, NOTCH3, NOTUM, PTGES, PTGES3, PTGS1, SGF29, SLC16A1, SLC22A5, SLC25A20, SLC3A2, STS, SULT2B1, SUOX, SYN1, TJP3, TRIM64B, UGT1A1, UGT1A10, UGT1A8, UGT2A3, UGT2B10, VWF, XAGE3
